Paper: PMC11707838
Gene lists read by software from the paper's tables and supplementary files (Rummagene). Names were converted to human gene symbols, whatever the organism studied; row order is not kept.

Column: 13000_2025_1599_MOESM1_ESM.docx-0-Marker
Genes (23): SMARCA4, SMAD4, SALL4, CDKN2A, GATA3, SATB2, AR, WT1, PMS2, SMARCB1, MUC4, TTF1, MLH1, SF1, CA9, MSH6, CD99, CD274, PTEN, ARID1A, FOXL2, TP53, MSH2

Column: 13000_2025_1599_MOESM2_ESM.xlsx-DNA_NGS-NGS_DNA_targeted_panel_of_788_genes_or_gene_parts_2440_kbp_of_target_sequence_including_1992_kbp_of_coding_regions
Genes (57): ASXL1, ALOX12B, ARID1B, BCL6, ACSL6, ARFRP1, AKT1, BCOR, ATM, APEX1, ACVR1, B4GALT3, ATMIN, ANKRD26, ACVR2A, BCR, AR, AKT2, ATR, ARID2, B2M, ANKRD11, ARHGAP35, BCL2, ARID5B, ARID3A, ACVR1B, AURKA, ATRIP, BCORL1, BBC3, BARD1, AXL, BIRC5, AJUBA, ATRX, AXIN1, BCL10, AIP, ARID1A, ABL2, BCL2L11, BIRC3, BAP1, AXIN2, BCL9, BCL2L2, ARAF, ASXL2, BABAM1, ALK, BCL2L1, AKT3, APC, ARHGEF28, AURKB, ABL1

Column: 13000_2025_1599_MOESM2_ESM.xlsx-DNA_NGS-Unnamed_1
Genes (59): CDKN1B, CD74, CDKN2B, CEBPA, CIC, CDKN2A, CD79A, CBFB, CDKN1C, CREBBP, CRKL, CASP8, CDH1, BRAP, BLM, BRAF, CDKN1A, CCND3, CDC73, BMPR1A, CFTR, BRCA1, CEP57, CSF1R, BRIP1, CCND1, CLSPN, BRCC3, CCNE1, CBL, CDKN2C, CRLF2, CD70, CDK12, CD79B, CCND2, BUB1B, CACNA1D, BTK, CD276, COL1A1, CNTRL, CAMTA1, BTG2, CALR, CENPA, BRD4, CDK4, BRCA2, CIITA, CLTC, CCDC6, CD22, CDA, CDK8, CARD11, CDK6, CLTCL1, BTG1

Column: 13000_2025_1599_MOESM2_ESM.xlsx-DNA_NGS-Unnamed_2
Genes (60): ELF3, CXCR4, EIF4E, CWF19L2, CSNK1D, EML4, DHX15, DOT1L, DDX41, DCTN1, CYP17A1, CUL3, EPHA3, EGFR, CTNNB1, CSNK1A1, EIF4A2, DICER1, ELK1, DNMT3A, DIS3, DTX1, DCLRE1C, DROSHA, EP300, CYLD, EPHA5, EPHA7, DNAJB1, DDB2, EP400, EPCAM, CTNNA1, DMC1, DCUN1D1, EIF1AX, DNAJC21, DDR1, DNMT1, DNM2, DCK, E2F3, EGR3, CSNK1E, CYP19A1, EPHB4, CSF3R, EED, DAXX, DCTD, DDR2, CTLA4, EPHB1, CUL4A, EGFL7, DPYD, CUX1, CTCF, DNMT3B, DHFR

Column: 13000_2025_1599_MOESM2_ESM.xlsx-DNA_NGS-Unnamed_3
Genes (61): EZHIP, FBXW7, FGF1, FANCA, FGF5, ERCC6, FANCG, EYA2, FANCM, FANCF, EPHB6, ETV1, FGF2, FGF14, FANCI, ERCC3, EXT2, ERG, ETS1, ERRFI1, ETV6, TENT5C, EZH2, FAS, EXT1, F11R, FGF9, FGF3, FANCB, ETV4, FAT4, ERCC2, ERBB4, ETV5, FGF6, EPHX1, ERCC4, EPPK1, FGF10, FANCD2, FANCL, FAN1, FGF23, ESR2, FGF8, ERBB3, ERBB2, ABRAXAS1, FGF7, EWSR1, FANCE, ERCC1, ERCC5, FGF12, ESR1, FGF19, FANCC, FGF4, FGFR1, FAT1, EXO1

Column: 13000_2025_1599_MOESM2_ESM.xlsx-DNA_NGS-Unnamed_4
Genes (61): FUBP1, FOXO1, GNA13, GATA4, GATA3, H3-3B, FOXA2, FRS2, HELQ, GREM1, HDAC2, GATA6, GSK3B, H2BC5, GPC3, H3C8, FYN, H3C11, GATA1, GATA2, H3C4, H3C7, H3C14, GRB2, GNA11, GNAQ, H3C3, GADD45A, GNAS, GRM3, FOXL2, H3C12, GRIN2A, FLI1, FLT3, GABRA6, HDAC1, FGFR3, H3-5, H3C15, GPS2, H3C1, GRB7, FLT4, H3C13, H3-3A, FLT1, HGF, FOXP1, FLCN, H3C6, H2AX, FGFR2, H3C10, H1-2, FOXA1, FH, H3C2, GEN1, FGFR4, GLI1

Column: 13000_2025_1599_MOESM2_ESM.xlsx-DNA_NGS-Unnamed_5
Genes (62): IRS1, CHEK1, KAT5, CHD2, IGF1R, HMGA2, KLHL6, INPP5D, IRS2, KCNJ5, IKZF2, HNF1B, HSP90AA1, INHA, KMT2A, HSD3B1, INSR, KEAP1, HRAS, KAT6A, HOXB13, INHBA, JAK3, IGF1, JAM2, IKZF1, INPP4B, JUN, JARID2, CHEK2, KIT, JAK1, INPP4A, JAM3, IFNGR1, HUS1, CHD4, IDH2, KIF5B, KDM6A, IRF2, IL10, IRF4, ICOSLG, IL7R, HNRNPK, IKBKE, KDM5C, JAK2, KEL, HLA-A, IDH1, KDR, H3-4, HLA-C, HLA-B, IRS4, IGF2, ID3, HNF1A, KDM5A, KLF4

Column: 13000_2025_1599_MOESM2_ESM.xlsx-DNA_NGS-Unnamed_6
Genes (62): MAP2K1, MGMT, LRRK2, LIMA1, MAPK8IP1, LATS2, KRAS, MET, MCL1, MED12, MRE11, MAF, MKI67, MAPK1, MSH3, MAP3K14, MDC1, MLH1, MAP3K1, LTK, MECOM, MAPK3, LIG1, LIG4, MSH2, LAMP1, MITF, LATS1, MALT1, MPL, MAP3K4, MAGI2, MAGED1, MAP2K4, MGA, LIG3, MKNK1, KMT2C, MEF2B, MCPH1, LRP1B, MAP3K13, MLH3, KMT2D, MAP2K2, MDM4, MAX, MLLT3, MGAM, LRIG1, LYN, MDM2, LRP5, KNL1, LMO1, LZTR1, LIFR, MERTK, MBD6, MMP8, MEN1, KMT2B

Column: 13000_2025_1599_MOESM2_ESM.xlsx-DNA_NGS-Unnamed_7
Genes (58): NCOR2, NF1, MST1, MYO18A, NRAS, NACC2, NAV3, MSH5, NTRK2, NUP93, MSH6, MYH11, NAT1, MTDH, NBN, NHEJ1, NT5E, MYCN, NTRK1, MYC, MYOD1, MYB, NF2, MUS81, NT5C3A, NOTCH3, MYD88, NFKBIA, P2RY8, NEGR1, NOTCH1, NOTCH4, MST1R, MYH9, NSD1, MUTYH, NPM1, NT5C3B, NCOR1, NT5C2, NKX2-1, NTRK3, NCOA3, MSR1, OGG1, NKX3-1, NAB2, MYCL, NRG1, NELFB, NFE2L2, MTAP, NFE2L3, NFKBIZ, NCAM1, NOTCH2, NCOA4, NUTM1

Column: 13000_2025_1599_MOESM2_ESM.xlsx-DNA_NGS-Unnamed_8
Genes (60): PPP6C, PARP3, PIK3CB, PIK3CD, PHF6, PARP2, PER1, PIK3CA, PALB2, PATZ1, PPARA, PCBP1, POLD1, PLA2G2A, PMAIP1, POT1, PAK1, PNRC1, PIK3R1, PCNA, PAX3, PMS2, PIK3R3, PGR, PDGFRB, PIK3R2, PBRM1, PIK3CG, PIK3C2B, PAX8, PLCG2, PMS1, PLK2, POLQ, PCLO, PAK3, POLE, PDPK1, PHB1, PPM1D, PASK, PARP1, PARD3, PIM1, PDGFRA, PPP2R2A, POLB, PAX7, PPARG, PIK3C3, PAX5, PLCG1, PDE4DIP, PPARD, PPP2R1A, PDK1, PHOX2B, PAK5, PRDM1, PIK3C2G

Column: 13000_2025_1599_MOESM2_ESM.xlsx-DNA_NGS-Unnamed_9
Genes (61): RBM10, PRKAR1A, QKI, RAD18, RAD51AP1, RABEP1, PTPRB, RAD51, RNF168, PRX, RAD51B, RAC1, PTPN11, PTTG2, RAD17, RNF146, PTPRK, RANBP2, RAD23B, RECQL4, PREX2, RIT1, RAD51C, RELN, RHOA, RICTOR, PRKCI, RAD9A, RB1, RECQL, RFC4, RBBP8, RAD51D, PTEN, RAF1, PTPRO, PTCH1, PRF1, RAD21, RECQL5, RHBDF2, RFC2, RNF213, REL, PTPRC, RAD54B, PTPRS, PRKDC, RAD54L, RAB35, RET, RAD1, RFC1, PTPRT, RASA1, PRSS8, RHEB, RARA, RAD52, RAD50, PTPRD

Column: 13000_2025_1599_MOESM2_ESM.xlsx-DNA_NGS-Unnamed_10
Genes (62): SOCS1, SNAI3, SLIT2, SMARCB1, SMARCA4, SH2D1A, SND1, SOX2, RNF43, RPS6KA4, SF3B1, RTEL1, SGK1, SMARCE1, SLC29A1, SMARCC1, SHPRH, RPTOR, SMARCD1, SDHC, SETD2, SMARCA2, SMC3, SDHA, RUNX1, RYBP, SOX17, SOX10, SMO, ROS1, SMG1, SETBP1, SETD1B, SOX9, RPS6KB1, RRM1, SDHAF2, SP140, SETX, SMAD2, SMAD4, SAMHD1, SNCAIP, SMARCC2, RNF8, RPA1, RPS6KB2, SPEN, SMC1A, RUNX1T1, SH2B3, SHQ1, RPL5, SDHD, SDHB, SLX4, SNAI1, SMAD3, SIN3A, RPL22, SETD1A, SNAI2

Column: 13000_2025_1599_MOESM2_ESM.xlsx-DNA_NGS-Unnamed_11
Genes (59): STAG2, WHR1, TCL1A, TGFBR2, SUFU, SPTA1, TP53, STK11, TBX3, STAT4, STAG1, SPOP, TGFBR1, TIPARP, SRC, TET1, TSC2, SRSF2, TERT, TSHR, TMEM127, TEK, TSHZ2, TAF1, TNFRSF14, TOP1, STAT5A, TLR2, TFRC, SYK, TLR4, TJP1, SPRED1, TET2, TNFAIP3, TWIST2, TET3, TRAF2, TERF2, TRRAP, TWIST1, TMPRSS2, STAT3, TOP2A, TSC1, STAT5B, SUZ12, TPM3, STK40, TELO2, TSHZ3, TBL1XR1, TCF3, TRAF7, TFE3, TP63, TCF7L2, TOPBP1, TP53BP1

Column: 13000_2025_1599_MOESM2_ESM.xlsx-DNA_NGS-Unnamed_12
Genes (43): VTCN1, ZNF217, XRCC5, ZNF703, VEZF1, XPC, TYRO3, YES1, UBE2I, ZNF350, UBE2V2, CCN6, ZBTB2, ZBTB7A, XRCC2, VAV1, U2AF1, XRCC3, ZNF365, XPO1, ZFHX3, USP9X, WRN, YAP1, WT1, USP6, UIMC1, XRCC1, UBE2B, UBE4B, WIF1, ZNF521, XIAP, XRCC4, XRCC6, ZEB1, XPA, UGT1A1, ZRSR2, VHL, UBE2A, ZEB2, VEGFA
